Paper: PMC9902123
Gene lists read by software from the paper's tables and supplementary files (Rummagene). Names were converted to human gene symbols, whatever the organism studied; row order is not kept.

Column: SCI2023-4907230.nxml--Surface_protein
Caption: markers for CD73, CD44, CD90, and CD105 (Figure 3), which are markers for hMSCs (**Table 2**)  Flow-cytometric analysis of expanded passaged-2 AD-MSCs and BM-MSCsPositive hMSCs markersCD73CD44CD90CD105Negative hMSCs markersCD14CD34CD45HLA-DR
Genes (6): CD44, THY1, NT5E, PTPRC, CD14, CD34
